Source: Rummagene, which extracts columns of genes from supplementary tables. Genes are given as human symbols even where the study used another organism, and not in the table's order.

Genes (18): CALCA, CCL2, CCL5, CXCL10, CXCL9, IL10, IL13, IL15, IL17A, IL2, IL3, IL4, IL5, IL6, IL7, IL9, LIF, VEGFA
Column: IPHB_60_2087689.nxml--Unnamed_0
Caption: Dramatic reductions in the pro-inflammatory cytokines tested were seen after treatment with SPPCT-800, at **2**  Cytokine levels in BALF measured at 24 h after sham injection, after LPS-vehicle injection, after LPS preceded by SPPCT-800 by 30 min, and after LPS followed 3 h later by SPPCT-800EotaxinG-CSFGM-CSFIFN γIL1-αIL1-βIL2IL3IL4IL5IL6IL7IL9IL10IL12 (p40)IL12 (p70)IL13IL15IL17IP-10KCLIFLIXMCP-1M-CSFMIGMIP-1αMIP-1βMIP-2RANTESTNF-αVEGF

Paper: PMC9255205
